Paper: PMC6649913
Gene lists read by software from the paper's tables and supplementary files (Rummagene). Names were converted to human gene symbols, whatever the organism studied; row order is not kept.

Column: rkz004.nxml-Table-Gene_identity
Caption: injections, owing to an episode of secondary haemophagocytic lymphohistocytosis at the time of commencement (**Table 1**)  Genetic findings, baseline inflammatory markers and treatment responsesLPIN2—PSMB4GI65D [9]WDR1NOD2PRG4ADAM17 (+; VUS)PLCG2
Genes (7): ADAM17 WDR1 LPIN2 PRG4 PSMB4 PLCG2 NOD2
